Gene lists read by software from the paper's tables and supplementary files (Rummagene). Names were converted to human gene symbols, whatever the organism studied; row order is not kept.

Genes (260): SPANXB1 C19orf84 ZNF701 SH3BGRL2 TBC1D15 ARHGDIG BIRC6 CRY1 SCGB3A1 DCTN4 S100A9 RCHY1 LYLDT1 H1-4 NCKAP1L PAPPA2 ADGRL4 TMEM245 LDLRAD3 FOXP2 ZNF516 LRRTM3 CADPS2 GAST NXPH1 SYCE3 H2BC17 NALF1 RYR2 RALGAPA1 SLC4A7 AGPAT4 TESPA1 EIF4H THRB RNF130 FAM110B SRGAP3 PLA2G2D EFCAB11 CAMK4 PLEKHM3 ZFAT XCR1 SOX6 XDH NRXN1 RAB27B CDH12 ATAD2 STRN3 RPL22L1 PARL GALNT17 ELAVL4 SREBF1 EEF2K MSR1 ARMCX2 VDAC1 LCE1F LRRC8D MYOM1 PDE1C FERMT2 GRID1 THOC2 OPCML BBS4 FLNB CNNM4 MTR UBE3C KCNAB2 EPHA3 MYH15 KAZN VSTM4 OXR1 SIPA1L2 AFF3 ZBTB16 SASH1 IQGAP1 PPY ANLN GRM8 ARHGAP26 FSTL4 SLC44A1 MEST DEFB115 RUNX3 TMEM182 KLF8 ARNT2 IWS1 GOT2 SLC47A1 CACNA1B CSTF3 MORN5 ERBB4 COX6A2 STRBP CLIP4 CEP63 GNA13 ARRB1 SKA2 SERINC5 MIEF1 GUCY1A2 DNMT3A TCERG1L PDE4D SCFD2 TMEM181 HDAC9 NRG1 RIMBP2 PAG1 MICOS13 ITPR3 UCN DPY30 RNF180 PLA2R1 ADCY8 FOXA1 RAP1A PPIL2 NAALADL2 TAF5L TMSB10 FBXO9 MEMO1 KCNIP1 SOX30 GIPR CFAP97D2 ITPKB MGA KCNMA1 TAFA2 ARHGAP6 OTUD7B DNM1 CACNG8 MT4 MLN SPANXN5 TFCP2L1 ATXN1 FAT4 HNRNPUL1 KCNH5 NUPR2 DYNC2I1 RASGRF2 HLX FRAS1 THSD4 MAD1L1 MDGA2 TTC6 SNX9 THUMPD3 OAZ1 PARD3B ZC3H13 CKAP4 CLCN5 POSTN ADISSP PHIP SLC67A2 KRTAP19-4 TBC1D2B MAPK8 DISC1 ASTN2 DGKE AHI1 BACH2 ZNF808 PRCP GALNT5 KRTAP20-4 TAOK2 INS CCT3 KDM4B TENM2 SLC35F3 FILIP1L DHTKD1 ASPH PRDM16 CLPTM1 MAST4 FUT8 ST18 GATD1 C1orf35 CPTP RGSL1 ROBO1 ADGRD1 H2AC1 LCE3A EIF2B5 PRKN FOCAD TARBP1 FBN2 KCNAB1 MYLK4 WSCD1 CEMP1 ZNF717 FTO KIAA1217 GIGYF2 SNRPN ANK1 PTER HPSE2 MIER1 GABRE CDK15 KRTAP23-1 ESRRG MDN1 WFDC9 TMEM45B ABCB1 MS4A6E ITGB3 TCHP ASF1B GAREM1 ZNF626 PTPRA USP9Y XKR5 SCAF11 LACRT MACROD2 NRG3 AUTS2 AKAP13 MKLN1 SLC7A5 LIN7A AOPEP ADPRH ZNF703 ETS1 AGO2
Column: supplementary_data_table_bbae678.xlsx-Figure3B-Gene_ID

Genes (1230): RSL24D1 HIC1 PRKDC ZFP36 BCL6B PGM1 TRNP1 BRD3OS ZSCAN12 HOXD1 DCTN4 TXNIP ACTN4 ZXDC NADK2 LRRCC1 PGS1 PLLP RAN MBD6 PGRMC1 DLG5 ANKRD52 GRTP1 NR2F6 UBXN6 SOWAHC BCR ACTN1 ATG9A DUSP6 RECQL4 H2BC11 POTEI CLPTM1L ANKRD17 SLC16A3 SIDT2 SETDB1 ATP1B1 GPR15 MAP3K9 ITM2B MN1 JKAMP FKBP1C RGP1 E2F4 CMAS MPLKIP TIGD5 SLC35F5 ELOVL6 COMMD4 KCTD5 WDR20 EID1 RBKS BRPF1 NIPAL3 TUBB1 KLF7 MTX1 H2BC4 DCAF11 H3-5 ALG3 ZBTB37 UTP18 H3C10 AP1G2 MOGS PRPS1 BRCC3 BOP1 PCDHGA9 SH3GLB1 LRATD2 APOBEC3F FGFBP3 IGFN1 DCAF12 HNRNPDL VEGFB POFUT1 SMG6 CIC DDX5 PCDHB12 SAP18 POLM PIGT PRPF38A TPI1 INSM2 MRPS7 HSP90B1 ZWINT LOC112694756 SLC25A39 USP38 GRK2 FLNB NFX1 FAAP100 QARS1 LRIG1 TLNRD1 SPCS1 SWSAP1 MMP15 DNTTIP2 LAPTM4A U2AF2 PIGU NOP53 FEM1C MAN2A2 TMSB10 NEIL2 RIC8A DYNC2I2 RRM2 TMEM41B KRT80 NUP107 ARRDC3 CHMP1B GAPDH PRR12 MID1IP1 ADM2 MARCKSL1 HCN1 IRF2BPL HTR1B EDF1 CBR1 TSPAN13 FLNA FOS TRMT2A PPIF NDFIP2 MEN1 SH3RF1 HNRNPA0 PBX2 CDH1 NDUFA12 NAXE SMG8 SNAPC3 PFN1 GUF1 NFE2L1 SRF SRP72 INAVA AGFG1 MARCHF9 RANBP1 BOD1 TM9SF2 BRIP1 CEBPD ARL4A EIF5A2 RBM41 DUSP4 SPRING1 NHERF4 RIMOC1 NSA2 AXL MRPL22 PCDHAC1 FAM120A C6orf47 NUDT12 KIF1C RAD51D GRWD1 TNFRSF10D SIGLEC14 EIF3B DACH1 FOXM1 CNNM2 PHF20L1 ATP6V1B2 POLR3D MAZ LRRC3 VCPIP1 FRAT2 PRDX5 SLC15A4 TCFL5 SOX1 SNW1 OGFOD1 IGFBP4 RTL10 PRELID1 USP31 RBM15 ZNF496 THAP8 ALG13 HAPSTR1 NFKB2 TRAPPC5 MFHAS1 LIMK1 CHIC1 LIMD2 MCM4 BAG6 PCDHB6 RPS7 PDE12 MADD SMARCC2 ARL4D ASXL2 SNX5 MYPOP ITPKB EFEMP2 CEP89 ACBD3 CDCA2 DXO TRIM55 C6orf120 PTAR1 PPIB FLII TBL3 ABCC3 IGFBP6 IRAK1 PIN1 FTH1 IER3 DDB2 TCF3 MAP3K11 MRPS16 HOXA13 CYCS CDK12 IGFBP3 RCC2 ABI2 SF3A3 MIDN EGR1 NUP160 NAP1L3 STUM SMC4 PTPMT1 BRK1 SPR TNKS CCNG1 PDCD2L MVB12B MYLIP ZBED6 CD2BP2 AOC2 MSL1 ZDHHC9 SNIP1 TMC6 PLOD3 ARF6 KRT18 RIN1 PPRC1 MAP4K5 PURG LDLR CCS PURB KMT2B CZIB CDC14C GMPPB BMPR2 DCAF10 SLX4 UBR4 RPL23A RBM8A PTCD3 MRPL12 ANKRD13C FAM32A OSBP FIBP MLEC ZNF316 SMARCD2 CSTF2T ALYREF GRK3 PPP1R18 TENT4B TBC1D8B NDUFB8 QTRT1 SOCS7 DSEL TCEA1 JMJD6 DYNC1H1 SLC27A4 CHD1L POLR2C H3C14 YBX2 HYI HSPA1B SLC7A5 NBEA AGRN KHSRP NDUFAF8 ERGIC3 EGLN1 TYMS TNPO3 PIGG NOP56 CAVIN1 PHC3 TOMM70 H3C7 TRIM41 TMEM65 PYGB PPP4C RAB11FIP2 SEC61A1 EIF5 LASP1NB IARS2 DENND4B ABHD11 ISG20L2 LRCH1 VARS1 KLF9 ZYX MCM7 TMEM250 LRPAP1 SNX21 SCAF1 ANAPC4 DCUN1D5 APEH VAT1L NRARP SNTB1 HEY1 CEP43 ATP6V0D1 JUN FZD5 SFT2D2 PDCD6IP PDIA3 LRCH2 H1-0 ERLIN1 MED12 TMED4 DAD1 MRPS27 TRMT112 PRAF2 NIPSNAP1 H2BC21 NUP188 PIK3R4 LRWD1 DSP SLC26A6 CDC50A TADA1 ZFC3H1 EVPL CDC42BPB CDC50B UCK2 WDR55 SCP2 DDX21 CIAO1 SLC16A10 DAXX NHEJ1 RPIA CCDC59 ABCA2 VAPA MEMO1 HYOU1 PKP3 LAMC2 DNAJA1 COPS7A CXCL5 GAREM1 GPT2 YLPM1 PLAU YBX1 ORC5 RNF114 BMP2K DHODH REPS1 ARFGAP2 ANAPC2 IGBP1 TOP2A UTP14A NUDCD2 ZNF281 HMGB2 HIF1AN UPF3B HNRNPUL2 WEE1 SRCAP RIOK3 ZNF282 BIRC2 CCNYL1 RRAGA CFAP43 PNO1 MTBP KIF4A HNRNPA3 SETD6 H2BC9 TWIST2 PSMC3 CCNB1 TBC1D25 USH1G CAPN1 TIMM17B DDX24 C1orf226 ATP6AP2 ZSWIM8 GET3 SLC30A5 YAP1 PHLDA1 TRIM44 TSPYL4 GAR1 CEBPB ADCY6 SCD TBC1D10B ATF4 NEURL4 BLTP2 USP14 ZNF572 UBE2E1 AGPAT5 CPSF2 SLC2A8 INPPL1 ZBTB24 NUS1 MALSU1 EIF4A2 SDK1 ARRB1 CENPB PMPCA SYF2 PGRMC2 ZNF189 CACNG2 NOM1 RUSF1 USP19 TARBP1 SRSF8 MIEN1 CPD SMCR8 FOXD2 DMWD RBMXL2 ZNF703 BTBD6 KLF6 KCNK1 RAB2A TFE3 PRRC2A PSMA2 KAT2A SNF8 SP3 RHOU RETSAT ZNF319 SNAPC2 TMEM170A HMGA2 LIF EIF4G1 ATP6V1G1 PDZD8 CIAO2B MIER3 CDC27 GATA6 MVD PCDHA11 DNAJA2 IRGQ ABHD12 DCP1B CLPTM1 PPP2R1B RFLNB ARRDC4 MB21D2 CAD NDUFB9 CHAC1 ZNF585B LOC114841035 PHF8 XAB2 UCK1 TESK1 CD47 RBM3 ELMOD2 RAB21 ZNF792 NF1 EPHA2 EHD1 NOC4L ZNF746 COMTD1 WDR1 HECTD3 SLC71A2 RNF26 RIMBP3 COASY MOAP1 BCL2L14 MTNAP1 COPA TSPYL2 PPP1CC KRTCAP3 BHLHE40 PROSER3 EEF1E1 HSPA8 ZNF511 ID1 KCTD11 KRI1 DOCK11 SMIM10 MAP4K2 MED27 EHMT2 TMEM62 NME3 RPS6 NOL6 LONP2 DUSP2 PABPC1 RNF40 TACSTD2 SF3B3 ACTR2 CCDC9B ZCCHC14 UBE2S C2CD4C IPO9 ANO8 STK16 HIF1A MLST8 DHX36 FOXQ1 GALNT4 MTX3 ATP6AP1 APEX1 SOX2 SLC12A2 SSR3 CBLL2 FSCN1 MRPL50 PLK2 KCMF1 APH1A PIM1 GALM PLCB3 WDR77 SAFB POU3F1 CST3 ELF3 RPL13A ATP5F1B PLTP ZNRF3 PSMD2 SSTR1 HNRNPA1 FBXL14 RPL8 TUT7 PATZ1 PPP1R3G FERMT1 RNF5 HMGN2 PPIL1 TBC1D17 CCN3 ZBTB11 PPP2CB ZFP36L2 CPOX RCC1L AP5B1 VWA1 ITPKA USF2 MAPK13 RAP2A RNF19B TSC22D2 SLC30A1 ESS2 PMVK TBX3 METTL2B MGRN1 TMEM106C SNRPE DDX51 SMIM10L1 ISY1-RAB43 EXOSC2 SAP30 PDHB ARHGEF17 PEBP1 WDR36 UBQLN2 EEF2 ATXN7L3 TLN1 ZNF512B KIAA2013 B4GALT3 HSD11B2 H4C1 HMGXB3 TUFM TAF10 EEF1A1 TRIM56 TRPC4AP H2AJ ATG3 PA2G4 RMND5A TPM3 VIM YY1 TSR1 TRIML1 PSMD6 CCND2 STX18 PRKAA1 DYRK2 FKBP4 EDC4 GLG1 GCLM TALDO1 TIPARP GLS UBL4A NFKBIL1 CDCP1 ASF1B RNF149 KCNQ5 CIB1 EEF1A2 BIRC6 DYNC1LI2 METTL2A NUP133 H3C8 EXOC8 HEXA PDIA4 NUFIP1 RCOR3 HEXIM1 FOXO3 GPI TRIM27 CCND1 ONECUT3 PTEN PUM3 SYNGR2 BPTF KMT2D ANKRD40 USP27X SOX12 ZNF503 NOC2L TMEM33 RBBP4 MRPL28 RNPEPL1 PRPF8 HIRIP3 DHRS11 PCDHB9 SLC35B2 LRRC57 PIGO BAP1 PNMA1 PIGM AMOTL2 SPRYD4 SLC1A5 KIF20A TSPYL1 BOD1L2 SLC2A4RG NT5E CTSC RNF7 LCMT2 ARL6IP6 SNRNP70 SOCS3 FBXO28 POP7 PSMB4 ATXN2L TMEM200C CHCHD10 LMAN1 FNDC10 CDC5L CCDC71L H4C8 COX11 MRPL58 DUSP1 CBX2 PPP1R8 IRX3 RBSN RAB32 PKDCC PERP FEM1A SRP68 ITPRIPL2 HSD17B10 KTI12 TGOLN2 B3GALT6 ELOB TRIM71 PLEKHN1 PCDHA6 TTLL12 FITM2 C19orf53 AQR COQ10B FUCA2 HPGD MAGED2 NSMF SHMT2 RNASEH1 TCF12 IDH3B FAHD1 GPALPP1 EIF3J ARSB EXOSC6 CELSR2 CDV3 ATP5MC3 SLC25A1 GOT2 ADAP1 CHST14 FAM43A YIPF3 EIF4A3 LENG1 SUMF2 HR PCCB CCT4 THUMPD3 ZNHIT6 RPL14 C11orf68 FUT4 PCDHB13 ATP2A2 CCDC117 XPC DCBLD2 CKAP2L GIGYF1 CAT HUS1 RHEBL1 UGCG EIF3I ZNF768 IRS2 HCFC1 RELA ZC3H10 MAN1B1 PRMT6 LRR1 SERBP1 CDKN2AIP MPZL2 VPS25 TNRC18 BAZ1B USP34 KLC2 ARHGAP42 FRMD8 PAGR1 PGR GPC1 SCO1 TPT1 ADCY3 PPP1R15B ILRUN DCLRE1A FXR2 ARIH1 MYBBP1A SYNCRIP MGAT4B SF3B2 POLR1G IRS1 MZT1 CHML SREBF1 ZBTB42 DDX41 SRSF6 RAB11B RIF1 NUBPL SELENOF KRT10 PRPS2 DHX8 PHLDA3 MLLT6 SSRP1 EID2 BHLHE41 EMC7 HOXA1 OBSL1 H2AC6 LRSAM1 SIX5 FOXK2 RANBP6 TRNAU1AP RNF113A KIN SAMD1 EIF4EBP2 PGAM1 H4C16 TMEM44 PDCD2 CNNM3 PLXNA1 ABCF2 TRIM24 TMEM107 CISD2 NOC3L SCRIB KLHL9 PCDHGB5 TUBGCP4 CBX6 ZNF646 NOP9 DTX3L LRFN4 GPX2 WDR46 RAB11FIP1 HEATR1 IFT57 RUNDC1 CSNK1A1 FKBP1A NCBP3 SNRNP40 RETREG3 SKA2 H2AC11 PIM3 TMED9 WRNIP1 UGT2B28 FOXD1 HNRNPD RPL31 ALAS1 SRRM2 TXNRD3 MANEAL EMC4 PPP1R15A NOMO1 TOMM40L ESRP1 RAB10 OTUD5 SPN TRAPPC14 ADSS2 IER5L CNNM4 VPS36 GOPC TMED2 RFC3 HNRNPA1L2 SNX27 CCDC80 SYDE1 PPM1H BCL2L11 NKX6-2 GLUD1 DDOST SEC16A PIN4 PLEKHA3 ZMPSTE24 GPD1 ADAMTS1 NLE1 IGF2BP3 PCMT1 ABCD1 HPS6 FARSA PITPNM1 SPNS1 TM2D2 REEP3 AXIN2 MARCKS SDF2L1 MOCS3 EDEM1 BTG2 OTUD1 RSKR TMEM185B WDR90 RABAC1 BRPF3 SSU72 CITED2 FANCF CAPRIN1 INTS15 CEBPA CCNA2 ATG2A TBC1D2B SIN3B YWHAQ MED17 CHERP UNC13D LPCAT3 AMIGO2 AGFG2 BTG1 SRPRA COX6A1 PABPN1 ZNF830 GRSF1 JPH1 RAP2B CFL2 ERMP1 HLA-E INAFM2 NCLN BAX SIT1 PLEKHJ1 PHB2 SKI SEMA4C PREB OST4 PCDHB8 AGGF1 RAB5IF FABP5 TIMM10B CXCL8 OXA1L PBX3 SPCS2 SOX9 SRSF1 TCF7 RRAD ALG10B RNASEL RPS3A H2AX HNRNPCL1 EIF3L CLDN3 CBX4 SOCS1 SP8 RPLP1 CA12 HES1 EXOSC1 ZBTB33 GPN1 MRFAP1 TICRR LAMB1 LAMC1 SFN RTL6 TUG1 DNTTIP1 FLOT1 ADM CXXC1 STAM2 CCDC6 ATOH7 RGL2 BTBD1 SSR2 PLEKHH3 LAS1L SEZ6L2 PATL1 FLAD1 SIK1 KBTBD6 LHFPL6 KMT5C CYP2S1 NUDT16 KHK HNRNPAB MGAT2 YY2 PYCR2 ACTR3 SP1 HAX1 DDIT4 ARL8B SLC35B1 RHOB PTOV1 EVC RETREG2 PDCD11 CPEB2 GADD45A AJUBA PTPN12 PYGO2 ONECUT2 MUC17 SRSF2 DCTPP1 DCLRE1B H2AC8 LMNB1 GRINA ATXN7L3B POLR3A FN1 SOX4 C1orf122 FLNC IFT56 ISCA2 UBE4B AUP1 RBCK1 EXT1 SHCBP1 NDUFB10 H2BC5 SEPHS2 ZRANB1 JUNB H2BC7 RDH10 TF SPIN4 EPHB4 GSTM3 STT3B MED13 PSMD10 MEX3A USP48 KBTBD4 SLC25A3 TMUB1 IRF2BP1 LRRC14 CYBRD1 GET1-SH3BGR ARL4C TRMT61A B4GALT2 ARHGDIA KLF4 TFAM METAP2 PPM1D MARVELD2 CCDC25 PER3 STX4 PON2 RPL12 ZXDA TPD52L2 FAT1 GTF3C4 EPM2AIP1 KREMEN2 FOXC1 COPS6 TGFB1I1 FASN CDCA8 DDX56 LAMTOR3 ARID1B SON PCBP1 SRM REXO2 ZNF335 UBN2 MTMR14 IRF2BP2 VEGFA HLTF CALR KHNYN RBM15B PABPC3 POLE3 FKBP3 SIGLEC11 ZCCHC3
Column: supplementary_data_table_bbae678.xlsx-Figure4-Gene_ID

Genes (1228): NSA2 BRIP1 ZNF572 EXOSC1 BLTP2 NUP188 H2BC21 MMP15 SNX5 H3-5 UCK2 ATP6V1B2 DCLRE1B ARHGAP42 IRX3 MARVELD2 LRRCC1 CHAC1 CFL2 SEPHS2 ZNF282 RUNDC1 SEC61A1 DSP GOT2 UTP18 EGLN1 UGCG PMPCA HNRNPA3 LONP2 CTSC ILRUN HYI COX11 TOMM40L EHD1 DHX8 CXXC1 AQR SNW1 RAB2A ARHGEF17 MAN1B1 PABPN1 U2AF2 FAM43A OSBP C6orf120 SNX27 KHSRP ADAP1 MED27 RTL6 ARFGAP2 SPCS1 SH3GLB1 TRNAU1AP CEP89 VEGFA TLNRD1 H3C14 FN1 GPR15 SAP30 B4GALT2 SIT1 MAP4K5 PPIL1 PKDCC SPRYD4 CCDC25 INAFM2 STX18 RHEBL1 ATXN7L3B GPN1 TRIM27 DDX5 PLEKHH3 DDX56 MTNAP1 PRMT6 RPS6 SETDB1 OTUD1 USP27X RNF40 EXT1 FOS AGFG1 YLPM1 EIF3J NCLN TFE3 TBC1D2B NME3 CCDC59 STK16 ONECUT3 ADAMTS1 ATOH7 AGRN USP14 CD2BP2 BTG2 LRWD1 RPL23A CYBRD1 SMIM10 UBE2S CALR MYPOP FOXD2 RIN1 AGFG2 TTLL12 SOWAHC HPS6 RHOU TCFL5 KLF7 EID1 SHCBP1 NOC4L USP38 SSR3 APOBEC3F TRIM24 GUF1 MED17 MRPS27 IRF2BPL CSTF2T TSPAN13 CDC50B TUT7 HIC1 DACH1 DXO RBM15 HIF1AN EVPL CITED2 NOL6 ARL8B RETREG2 USH1G H2BC11 ZNF503 PRPF38A BRPF1 SF3B3 AXL LRRC14 WDR46 AP5B1 DUSP2 PCDHB9 TNRC18 SLC30A5 FBXO28 EID2 TPM3 POP7 ARL4A TNPO3 PIN4 FSCN1 HSD11B2 B4GALT3 SRP68 UGT2B28 COASY TRAPPC5 TENT4B FNDC10 NDUFAF8 RABAC1 IGBP1 FOXK2 PCDHGB5 MUC17 PDCD6IP DCAF11 UPF3B HMGN2 OBSL1 RNF19B NKX6-2 RNF5 HNRNPUL2 TM9SF2 DNAJA1 ABCF2 NIPSNAP1 FIBP DYNC1LI2 BHLHE41 MAZ CEP43 WDR20 SLC71A2 H4C16 RBM15B CBLL2 SNAPC3 EXOC8 TMEM250 PATZ1 BRD3OS TRIM55 DCAF12 WRNIP1 COMMD4 FKBP3 CDC27 BPTF KRT80 ABHD11 ABCA2 ZCCHC3 WDR90 ZNF585B KLHL9 TMED9 TSPYL1 YBX1 ZBED6 CKAP2L TSC22D2 EIF3I IRAK1 BOD1L2 DLG5 PPP1R18 FAM120A TMEM106C SOCS3 RAP2A NFKBIL1 MEN1 SYDE1 VEGFB FITM2 SOX1 ATP6AP1 REXO2 LMNB1 ISG20L2 METAP2 PTEN SLC26A6 WDR36 PLTP HSP90B1 CNNM2 NUP107 RUSF1 ZSWIM8 KLF9 ZFP36L2 C6orf47 NDUFB8 LRSAM1 HUS1 BCL2L14 CZIB TOP2A PIGM POU3F1 SWSAP1 FLOT1 ONECUT2 RNASEH1 SNF8 REEP3 HNRNPAB ARL6IP6 UBL4A LAMC1 GSTM3 GAREM1 MB21D2 SRCAP SLX4 KMT2D PCDHB12 ISCA2 RRM2 C2CD4C SCRIB H2BC7 MRPL50 RRAGA KIN HEY1 PAGR1 CYP2S1 APEX1 FAT1 ABCD1 TACSTD2 CPSF2 CEBPA RECQL4 ADM ORC5 PTPN12 FASN CFAP43 SP1 PRPS1 TALDO1 ACTN1 ZCCHC14 CSNK1A1 HLA-E SIN3B FKBP1C SHMT2 PCDHB8 CBX4 KLC2 DDX51 UBN2 SETD6 TBC1D10B RETSAT FUT4 GPALPP1 RAB5IF JPH1 WEE1 VCPIP1 ARID1B SLC25A39 PRELID1 CBX6 TRMT112 RCC2 COPS7A FOXQ1 IGFN1 PABPC1 EXOSC6 WDR77 ZNF792 RAD51D ASF1B CIAO2B MLST8 CCNYL1 NFX1 ZNF316 NDUFB9 SLC2A8 TMEM62 SOCS1 AMIGO2 NUBPL RANBP1 CDCA2 HSPA1B CCN3 GMPPB RAB11FIP1 DTX3L BHLHE40 ATP5F1B CCNA2 HCN1 PGR LENG1 GALM PPRC1 ZNF281 ELF3 AGGF1 VPS36 SLC25A3 PYGO2 SOX4 EDF1 CIC PTCD3 NUS1 CCNB1 RSL24D1 PDCD2 PGRMC1 MRPL12 CHCHD10 DHRS11 ZNF746 EPHA2 ATG9A RIF1 RNF149 ADSS2 PGS1 POLR3A TXNIP APH1A SRSF1 PIN1 SRPRA NCBP3 MAP3K9 PCDHB6 UBQLN2 POFUT1 PRR12 HES1 USP19 GPT2 TNFRSF10D IPO9 RAB32 ANAPC2 XPC PSMB4 NADK2 SRSF2 USP34 CEBPB FLII RAB21 PHC3 BRCC3 GALNT4 ZRANB1 PPP2R1B CCS KIF20A RHOB MTX1 PIM1 METTL2B TMEM44 CHD1L SREBF1 PPP1R3G DCTPP1 MIDN EIF3B LHFPL6 FERMT1 H2AC6 SMG8 ATP6V1G1 TMED4 CIB1 PCDHA11 SLC35B1 KAT2A RBSN SCO1 STX4 IDH3B TBC1D17 CDC14C IRS1 ITPKA ATP6V0D1 SEMA4C CCND2 SRRM2 PRKAA1 PROSER3 SLC30A1 BAG6 NOC2L H2AC11 CIAO1 IER5L GPI PLXNA1 ABHD12 NUDCD2 CD47 RIMOC1 RPLP1 YIPF3 CENPB UBE2E1 FLNB HEXA IRGQ PLOD3 LAPTM4A SERBP1 TIGD5 NUDT12 GRTP1 FZD5 HTR1B HPGD KRI1 GAPDH ZNRF3 RIOK3 PLEKHA3 CLPTM1L FBXL14 PCDHB13 ARHGDIA MTBP CPOX BTBD6 ZNF189 XAB2 FEM1C ABI2 RPL13A RNASEL LAMTOR3 SH3RF1 ARL4D TRAPPC14 MRPS7 HLTF MLLT6 TMED2 RCC1L SIK1 SPNS1 CAD JKAMP FUCA2 RBM8A LDLR MFHAS1 PPP1R8 CLPTM1 DDX41 SP3 AMOTL2 YY1 SLC2A4RG PTOV1 SLC16A10 DENND4B PDZD8 NIPAL3 PPIF HNRNPCL1 ZWINT GCLM OGFOD1 PGAM1 CDK12 MOAP1 SPN MEMO1 TMEM33 SELENOF SRF FEM1A RPL8 GLS FXR2 METTL2A PHF8 LASP1NB HIRIP3 H2BC4 FKBP1A ZNF768 DDIT4 NFE2L1 EDC4 TPI1 HSPA8 RFC3 CPEB2 NDFIP2 EDEM1 PCDHA6 SSTR1 DCLRE1A CAPRIN1 ERMP1 TMEM65 GATA6 DCUN1D5 SRM SPIN4 DMWD TBX3 SPR LIMD2 NFKB2 CA12 ITM2B RTL10 NR2F6 CAVIN1 BAP1 POLR3D MED13 OST4 PIGO EGR1 CBX2 VPS25 SRSF8 SLC35B2 PA2G4 PPIB AUP1 HAX1 ZNF319 PPM1D HYOU1 CDH1 MIER3 RPS3A TRMT61A RMND5A DAXX LRPAP1 RBCK1 PRPS2 SYF2 SLC25A1 TUBGCP4 PFN1 MPZL2 PDHB SP8 RANBP6 RBKS INTS15 TMEM107 JUN LRCH2 ERGIC3 VARS1 BTG1 ZNF511 H1-0 RIMBP3 PLAU WDR55 TSPYL4 DDX24 PDIA3 TAF10 H2BC9 SIDT2 FAM32A COMTD1 SCP2 SAP18 CCDC80 ZBTB37 HMGXB3 IRF2BP1 NOC3L NDUFA12 ZBTB42 PDCD11 GRINA ATF4 C1orf226 ACTN4 TBC1D25 RIC8A LRIG1 CNNM3 APEH PCMT1 CDKN2AIP ADCY3 MBD6 CST3 HAPSTR1 ZBTB11 GET1-SH3BGR KRTCAP3 PYGB H4C8 ANKRD52 OXA1L RAP2B CAT HNRNPA1L2 HMGB2 MALSU1 TGOLN2 MPLKIP NRARP CCDC6 SLC27A4 CEBPD DUSP4 SLC1A5 NHEJ1 FOXD1 ALAS1 RNF7 SOX12 CACNG2 MTMR14 NEIL2 DCAF10 DDOST NOP53 RBMXL2 PER3 BOP1 SMARCC2 PRRC2A MOCS3 TBL3 MANEAL RBBP4 IGF2BP3 BCL2L11 GRSF1 MAN2A2 ATG2A RPS7 ITPKB SIGLEC11 SPRING1 RELA PDE12 TMSB10 SEZ6L2 SYNCRIP ARSB PSMC3 CCNG1 MRPL22 KIAA2013 DAD1 LAS1L TGFB1I1 PCDHAC1 RGL2 ANKRD13C PYCR2 SNX21 PDIA4 H2AJ TIPARP KCNK1 HCFC1 KBTBD6 OTUD5 QARS1 FARSA ZNHIT6 INSM2 CDC42BPB IGFBP4 DHODH CXCL5 PLK2 EIF4EBP2 MAGED2 PITPNM1 SCAF1 ZBTB33 MAP4K2 PABPC3 RETREG3 TMEM41B SOX2 EVC CCDC9B CHMP1B BRPF3 MED12 CCND1 PBX3 GPX2 CHST14 BMP2K ZXDA RNF114 MRFAP1 STUM ARL4C RBM3 FAHD1 TRIM71 NEURL4 DUSP1 ELOVL6 ARRB1 SLC35F5 UCK1 EPM2AIP1 TRPC4AP SKA2 PCDHGA9 PSMD6 IGFBP3 DDX21 EHMT2 FKBP4 HOXA13 ARF6 TM2D2 RAB11B FABP5 PNMA1 MSL1 EMC7 MRPL28 RNPEPL1 NUFIP1 TRIM56 GADD45A RRAD NUP133 THAP8 ANAPC4 KCTD5 EFEMP2 C11orf68 PSMD10 KBTBD4 SYNGR2 SMARCD2 SFT2D2 ZFP36 ACTR3 RPL12 RNF26 ACTR2 MTX3 PPP1R15A POLE3 CCT4 CDV3 DNTTIP1 ESS2 NBEA PPP4C PDCD2L RPL14 TIMM17B MYBBP1A UBR4 ATP2A2 GRK3 MCM7 ANKRD40 DNAJA2 RBM41 RCOR3 HOXD1 B3GALT6 ESRP1 TICRR SMIM10L1 SKI TADA1 MAP3K11 KMT2B FLAD1 MADD CNNM4 ARRDC3 VIM EIF3L NSMF WDR1 ITPRIPL2 NOM1 SIGLEC14 PSMD2 TSR1 GIGYF1 SF3A3 KCMF1 GLUD1 BTBD1 ALG3 MZT1 ZNF646 DOCK11 STAM2 IFT56 MRPL58 TRIM41 CDC5L BIRC2 POTEI EIF5 TPD52L2 SLC12A2 GLG1 PRDX5 HNRNPA1 IRS2 PPP2CB H2AX TRIM44 AJUBA RAN PATL1 MCM4 UBE4B PCBP1 IRF2BP2 JUNB QTRT1 SDF2L1 GAR1 PIM3 PUM3 SLC16A3 MEX3A NT5E CLDN3 AXIN2 SEC16A PHF20L1 ASXL2 TXNRD3 RPIA SNAPC2 SLC15A4 PRPF8 MIEN1 ANKRD17 DDB2 NLE1 AOC2 FRAT2 AGPAT5 EEF1A1 BAZ1B SPCS2 SF3B2 SLC7A5 PLLP PERP E2F4 GRK2 ALG10B EIF4G1 COQ10B CHERP ARRDC4 ARIH1 TARBP1 EPHB4 LPCAT3 SNIP1 MRPS16 FRMD8 SSR2 RFLNB TRIML1 TF PLEKHN1 KCTD11 PRKDC TNKS SNRPE POLR1G PHB2 KMT5C PIK3R4 PRAF2 ISY1-RAB43 KHK CELSR2 EMC4 BRK1 FOXO3 DCBLD2 BIRC6 EEF1E1 ZNF830 GPC1 ID1 SDK1 CAPN1 NUP160 CCDC71L RNF113A UNC13D LRFN4 LRR1 NHERF4 RGP1 PURG FAAP100 IARS2 FANCF PGM1 TCF12 ZNF512B ABCC3 TIMM10B POLR2C ATP1B1 IFT57 ELMOD2 PPP1R15B CCDC117 TMEM200C MARCKS HNRNPDL MLEC UTP14A FGFBP3 ALG13 PNO1 PBX2 PREB LAMB1 ZSCAN12 PHLDA3 KCNQ5 IER3 KREMEN2 IGFBP6 STT3B H2BC5 TPT1 YWHAQ LRRC57 MGAT4B DCP1B MAPK13 PON2 EEF1A2 MID1IP1 CXCL8 ADM2 KLF6 THUMPD3 ERLIN1 TSPYL2 BCL6B REPS1 EEF2 UBXN6 EXOSC2 CBR1 SAFB ZNF703 YAP1 ATP6AP2 TMUB1 HOXA1 CPD ANO8 ACBD3 FLNC TCEA1 DHX36 SSU72 MVD VWA1 ALYREF KTI12 CISD2 TMEM185B RAB11FIP2 HR SSRP1 CYCS SMC4 LRCH1 DYRK2 FOXM1 PPP1CC HSD17B10 PCCB BOD1 YY2 TUBB1 ZBTB24 LRATD2 TCF7 COPS6 TMEM170A LAMC2 C1orf122 MVB12B ZFC3H1 ZC3H10 PMVK SOX9 LCMT2 PTPMT1 MYLIP PPM1H DYNC1H1 KLF4 H3C10 POLM KIF1C TUG1 SMCR8 MOGS RAB10 GRWD1 LMAN1 SCD EIF4A2 INPPL1 JMJD6 FOXC1 ZDHHC9 SFN USF2 PLEKHJ1 CHML SNTB1 CDCA8 CMAS NOMO1 DNTTIP2 H4C1 CDCP1 SOCS7 MGAT2 ZNF496 TWIST2 HECTD3 NDUFB10 TYMS MN1 MARCKSL1 HNRNPD BCR NAP1L3 HMGA2 COPA MGRN1 GPD1 DSEL TBC1D8B TFAM SMG6 C19orf53 ZXDC MARCHF9 KRT10 USP48 ZYX BMPR2 DYNC2I2 PIGT VAPA VAT1L EIF5A2 NOP56 YBX2 TUFM FLNA ZNF335 DCTN4 PURB RDH10 TOMM70 RPL31 SUMF2 PLCB3 TCF3 COX6A1 NF1 BAX PTAR1 EIF4A3 SRP72 RSKR SIX5 LRRC3 ATXN2L ATXN7L3 SAMD1 PIGG HEATR1 ATG3 LIF KIF4A NAXE CHIC1 SRSF6 AP1G2 PIGU TRMT2A PGRMC2 GTF3C4 NUDT16 PSMA2 TRNP1 SNRNP70 KRT18 PKP3 NOP9 H3C8 GOPC USP31 H3C7 LIMK1 FTH1 INAVA SNRNP40 ADCY6 TLN1 TESK1 CDC50A PHLDA1 GET3 HNRNPA0 ELOB HEXIM1 TMC6 DUSP6 PEBP1 ATP5MC3 SON KHNYN HIF1A H2AC8 ZMPSTE24
Column: supplementary_data_table_bbae678.xlsx-Figure4-Gene_Name

Paper: PMC11685103 (part 1 of 2)
